Paper: PMC11074638
Source: Rummagene, which extracts columns of genes from supplementary tables. Genes are given as human symbols even where the study used another organism, and not in the table's order.

Column: mmc1.xlsx-E3_gene-Cor-HBV-Gene_symbol
Genes (359): PJA1, KCNA1, BTBD9, DTX4, MARCHF3, ASB15, RNF125, HECTD3, PDZRN4, TRIM56, IBTK, VPS18, HERC1, ZBTB44, BTRC, SPOP, GMCL1, KLHL18, FBXL15, KCTD6, STUB1, ZBTB33, KCTD10, FBXW4, TRIM46, DDB1, FBXO42, ASB2, RNF34, ZFAND5, TRIM13, KBTBD8, UBE4B, CBLL2, HECW2, SHKBP1, TRIM68, TRIM67, ZFAND6, KCNA3, RNF24, ARIH1, ZBTB6, RNF38, KLHL9, SPSB3, UHRF2, FBXO27, KLHL29, KLHL17, FBH1, ZBTB20, ZNF598, SHPRH, KEAP1, KCNA2, TRIM3, RNF151, RNF4, TRIM27, FBXO9, TRIM36, RNF14, RAPSN, TRIM38, TRAF6, KCTD2, BACH2, NFX1, MID2, RNF10, KLHL42, FBXO8, KCTD13, KCTD1, BIRC7, RNF40, MNAT1, KLHL28, TRIM62, TRIM34, KCND2, RNF215, TRIM23, LRSAM1, RNF7, FBXL5, RNF146, ZFAND3, KLHL32, ZBTB40, ZBTB43, RCHY1, TRIM41, FBXL8, HACE1, RNF183, RAD18, RFPL4A, ARK2C, TRIM59, RNF8, ASB10, ASB3, TNFAIP3, KCNB1, UBE4A, RNF180, FBXL13, KLHL34, RNF11, RFPL4B, BACH1, TULP4, RFPL1, BRAP, RNF169, PCGF1, RBBP6, PRKN, ENC1, KCTD14, KLHL12, KLHL6, ZBTB22, KCNRG, RNF44, KLHL5, ASB13, ZBTB4, TRAF7, NSMCE1, TRIM26, UHRF1, SPSB4, ZBTB1, RNF122, KLHL21, RNF214, ZBTB16, ZBTB41, RNF187, ASB6, ASB17, TRAF3, RSPRY1, RNF133, MYLIP, PML, TRIM5, TRIM42, DZIP3, KCNA10, TRIM39, TRIM61, KCNA4, UBR2, HECW1, FBXO41, FBXO44, NEDD4, FBXO16, SIAH1, TRIM37, BIRC2, TRIM72, DPF1, ZBTB26, KCTD16, FBXO3, ASB14, KCTD7, KLHL20, KCNA5, ZBTB25, RBCK1, TRIM60, RNF212, PRPF19, NFXL1, RNF130, KCNV1, RHOBTB2, FBXW7, RCBTB2, WSB1, MID1, MYCBP2, KLHL1, HERC5, TRIM40, SH3RF2, KBTBD6, CBLB, TRIM15, TOPORS, RNF149, FBXL3, SOCS1, ZBTB7C, FBXO33, RNF111, TRAF5, LNX1, OSTM1, FBXO36, OTUD7B, BFAR, KLHL4, TRIM9, RNF145, RNF13, UBE3C, HIC1, DTX3L, KCNG1, RNF103, TRIM63, KBTBD7, RBX1, TRIM22, TRIML1, MAP3K1, ZBTB7A, TRIP12, VPS11, MARCHF2, BMI1, RFPL3, HERC3, PCGF5, TRIM55, KLHL27, ASB5, RAB40A, FBXO11, MDM2, KCTD8, FBXO6, FBXL7, UBOX5, ZBTB3, LONRF2, CCIN, ABTB1, WWP2, LONRF3, TRIM21, KLHL14, KLHL30, VPS41, BTBD1, TRIM31, PJA2, ARIH2, PEX12, RNF182, RAB40B, IVNS1ABP, ZFPL1, ZBTB24, FBXL20, KCTD20, TRIM52, CNOT4, AMFR, SOCS3, FBXL2, ZBTB2, RNF2, MARCHF7, LNX2, KCNA6, ABTB3, TRIM25, ASB4, ZBTB9, VPS8, ATRX, BTBD8, KBTBD2, MKRN3, FBXO28, TRIM58, MARCHF5, RNF6, MARCHF4, RFFL, KCTD9, LONRF1, KLHL31, KLHL41, CBL, FBXO17, TRIM2, KLHL24, RNF139, RNF32, FBXO40, RABGEF1, UBR1, FBXO25, TRIM35, FBXO46, GTF2H2, FBXO30, RNF175, TRIM69, PDZRN3, ZBTB21, DTX2, RNF5, SYVN1, BTBD10, KLHL13, KCTD4, FBXO2, TRIM64, MKRN1, RNF20, KLHL8, SF3B3, ANKIB1, RNF186, TRIM10, TRIM32, KCTD21, MARCHF1, SH3RF1, MGRN1, UBE3A, NEURL1, FBXW11, RCBTB1, RNF141, KCTD12, KBTBD3, RNF121, ZSWIM2, FBXO32, FBXO7, RNF113A, LZTR1, HERC6, KLHL3, HERC4, ARMC5, RNF207, RNF39, KBTBD11, FBXO4, RAG1, RNF166, ZBTB38, LGALS3BP, FANCL, BIRC3, SOCS2, ASB11

Column: mmc3.xlsx-HBV-human_integration-Human_Gene
Genes (17): TPT1, MLLT11, RPS28, MED13L, PRC1, RHPN2, MYH1, AHSG, GTF2I, FN1, APOA2, AMBP, SNAP91, UPF2, TRIR, SLF2, CCNE1

Column: mmc4.xlsx-Human_E3_ligases-FPKM-Symbol
Genes (549): RNF4, MGRN1, FBXW11, KLHL40, TRIM24, SH3RF2, LONRF2, TRAF2, WWP1, RFFL, UBOX5, KCNA1, TRIM68, KBTBD4, CISH, KCTD17, KCTD13, RFWD3, SYVN1, NEDD4, KCTD10, ZBTB10, FBXL7, UBE3A, HIC1, GMCL1, TRAF4, KLHL10, UBR1, MDM2, KLHL22, DTX3, ZBTB5, RNF185, KCND1, HACE1, KLHL34, TRIM62, TRIM43, KLHL23, FBXO24, NSMCE1, UBR5, BTBD6, RNF212, TRIM46, RNF13, RNF25, RNF207, OSTM1, KLHL12, TRIM35, RNF150, UBE4A, FBXL2, KLHL21, KLHL42, RNF141, FBXL20, KCTD9, RNF111, SMURF1, RNF157, FBXO16, FBXO15, FANCL, KCNC3, TRIM23, KLHL13, RNF125, LZTR1, RNF180, RNF8, PJA2, RNF182, RNF24, PATZ1, TRIP12, KLHL1, RC3H2, SOCS4, RNF17, WSB2, KBTBD7, SMURF2, KCNA3, ASB17, TRIM55, RNF122, RAB40B, TRIM59, FBXO41, ZBTB44, KLHL28, TRIM54, ZNRF3, HERC6, RAB40A, KCTD8, FBXW8, MIB1, ZBTB45, TRIM39, TRIM4, PCGF3, KLHL31, PEX10, KCNA4, ARIH2, ASB16, DCST1, KLHL20, KCNC1, DTX4, UBE4B, PCGF2, FBXW7, FBXO36, BCL6B, SF3B3, RNF103, KLHL41, ZBTB20, SOCS7, RCBTB2, KLHL18, MYCBP2, RNF170, SKP2, KLHL4, FBXO17, HERC4, IVNS1ABP, FBXO45, RNF169, KCNV1, TRIM45, ASB14, RNF20, ZBTB2, RNF5, RNF138, HECTD2, ZFAND5, FBXO25, RNF133, RNF183, RNF213, KCTD12, ZFAND4, FBXW2, RNF149, TRIM67, LONRF3, RAD18, ZFAND3, KCNA10, ZBTB43, RNF187, RFPL1, RNF34, VPS8, TRIM69, BTBD9, BTBD1, ZBTB11, CBLB, FBXL12, ARK2C, KLHL14, ZBTB46, RBBP6, TRIM5, KLHL27, UBE3C, KBTBD2, KLHL25, TRIM6, FBXO38, TRAF5, ZBTB35, BTBD10, RNF128, ZBTB6, RHOBTB3, ZBTB7C, VPS11, CCNB1IP1, TRIM9, ZNRF4, SOCS6, TRIM13, RNF39, FBXO10, ZBTB25, FBXO21, ZBTB1, KLHL8, RABGEF1, RNF113A, ZBTB48, KCNA7, RNF41, FBXL16, RNF152, PCGF1, ZBTB39, FBXL18, RNF31, KCNG1, ATRX, RNF168, RNF208, LONRF1, NFX1, BACH1, TRIM15, TRIM25, NSD2, RCHY1, TRIM11, NHLRC1, LRSAM1, ASB11, ZBTB32, UBR4, FBXO44, TRIM42, KCNA2, MIB2, RNF175, ZBTB37, TTC3, TRIM49, TRIM61, SIAH1, ANKIB1, ASB13, CGRRF1, KLHL9, SH3RF1, DTX1, WWP2, KCNS3, UHRF2, FBXO7, RNF146, GZF1, BTRC, KLHL7, RFPL4A, KLHL30, RSPRY1, RNF151, FBXL15, CNOT4, FBXO30, ZBTB3, RNF32, FBXO3, FBXO22, TRIM17, RNF135, AMFR, FBXO2, ASB6, TRIM64, FBH1, KCNS1, TRIM37, WSB1, FBXL3, OTUD7A, ITCH, KCTD1, KCNB2, SPSB4, SOCS2, GTF2H2, KCTD20, UHRF1, SPSB3, PRKN, RBX1, TRAF6, TRAF3, DZIP3, TRIM72, RNF121, FBXO9, HECTD3, TRIM28, RNF2, TRIM10, FBXL4, ZBTB38, BRCA1, KCTD6, ZBTB21, ZBTB26, FBXO33, ABTB1, PJA1, TRIM48, FBXL13, ZNF598, TRIM38, ASB4, NFXL1, DPF1, OTUD7B, KLHL26, KCTD3, TRIM36, FBXL8, KCTD16, MID1, RHOBTB2, RNF139, RCBTB1, BFAR, CHFR, KLHL24, HERC1, GAN, PDZRN4, SPSB1, KCNB1, TRIM73, TRIM34, RNF167, CBL, HECW1, FBXO6, ZNRF2, FBXW4, VHL, RBCK1, LNX2, FBXO8, MDM4, ZFAND6, KLHL5, TRIM2, KCTD7, FBXO40, CCNF, ZFPL1, KBTBD8, WDSUB1, FBXO46, FBXO4, MKRN3, FBXO27, TOPORS, ASB5, KCTD14, FBXO28, TRIM40, TRIM32, BMI1, TRIM51, CBLC, RFPL3, SOCS5, RNF148, VPS18, TRAF7, RNF43, LGALS3BP, ZBTB18, RC3H1, TRIM21, TRIM27, RNF181, KCTD15, RNF44, NEURL1, TRIM65, UBR2, KCNA6, RING1, ZBTB14, BIRC7, ZBTB12, MID2, ARIH1, RAB40C, KCNS2, RNF10, ENC1, SPSB2, KCNRG, UBE3B, TRIML1, RNF26, DDB1, MKRN1, HLTF, KCTD21, DTX3L, TRAIP, TNFAIP1, HERC3, ZNRF1, TRIM60, KBTBD6, KLHL17, IBTK, KCNC2, MAP3K1, RNF7, UNK, ASB2, TRIM52, NEDD4L, RNF113B, TULP4, HIC2, BTBD3, FBXO32, KCTD2, MKRN2, SHKBP1, ZBTB17, STUB1, RNF40, SPOP, RAG1, ASB3, IRF2BPL, FBXL14, RNF11, NEURL2, PCGF5, KLHL32, TRIM8, SOCS3, PDZRN3, TRIM50, FBXO31, KBTBD3, CBLL2, FBXO11, ASB18, BIRC2, KCNG3, TRIM56, PCGF6, KEAP1, HUWE1, TRIM26, PML, COP1, ZBTB9, PEX12, RNF38, KCTD5, FBXO5, ELOA, FBXL5, HERC5, ASB15, RFPL4B, MYNN, ZBTB22, HECTD1, SOCS1, ARMC5, ZBTB16, ZBTB7B, ZSWIM2, HERC2, KBTBD11, TRIM31, BRAP, FBXO42, ZBTB40, KLHL6, RNF123, ASB7, RNF6, TRIM47, TRIM41, ZBTB33, KLHL11, RNF166, CBLL1, ASB10, RNF130, KLHL15, PPIL2, KCND2, HECW2, ZBTB41, KLHL29, PRPF19, BTBD2, RNF215, KCNC4, ABTB3, ANAPC11, BTBD7, RNF126, VPS41, ZBTB7A, TRIM63, TRIM3, FBXO34, RAPSN, ABTB2, KLHL3, RNF14, TRIM22, RNF186, CCIN, SHPRH, DTX2, NOSIP, KCNA5, ZBTB4, RNF145, BTBD8, TNFAIP3, BIRC3, FBXL6, ANKFY1, TRIM58, MYLIP, ZBTB24, MNAT1, TRIM33, ASB9, AREL1, SIAH2, PHF7, RNF214, ASB8, KCTD4, KCND3, FBXW5, TRIM7, CPSF1, BCL6, TRIM74, BACH2, LNX1, RHOBTB1, BARD1
